Paper: PMC11084051
Gene lists read by software from the paper's tables and supplementary files (Rummagene). Names were converted to human gene symbols, whatever the organism studied; row order is not kept.

Column: 13071_2024_6302_MOESM2_ESM.xlsx-Sheet1-Unnamed_1
Genes (393): AARS2 ABCA3 ABCC1 ABHD12 ACBD3 ACOT2 ACP2 ACP5 ACTB ACTN2 ACTN4 ACVRL1 ADNP ADRM1 AGPAT3 AHSG AKAP9 ALG12 ALG5 ALG6 AMDHD1 ANKRD27 ANXA2 AP3D1 APOH AQR ARFRP1 ARL2 ARMC6 ARMC9 ARPC2 ASH2L ATP11B ATP2C1 ATP5MF ATP6AP2 ATP6V1C1 ATXN2L BAK1 BICRAL BNIP2 BSPRY BTF3 C19orf38 C4BPA CAB39L CACNA2D2 CALCOCO2 CALHM5 CAV2 CBX5 CC2D1B CD151 CD34 CD46 CD63 CD81 CD9 CDC42BPA CEBPB CEPT1 CHD2 CIAPIN1 CISD1 CKAP5 CLDN4 CLIP1 CLPTM1 CNDP2 CNN1 CNNM4 COG3 COG7 COIL COL11A1 COL18A1 COL4A5 COPS3 COPZ2 COQ8A COX5A COX7A1 CSGALNACT2 CSNK2A2 CTNNA2 CYP2J2 CYRIB CYTH1 DCPS DCTN5 DDR2 DDX31 DGKD DHFR DHX16 DHX36 DIABLO DKC1 DNAJB12 DNASE1L1 DOK1 DSC2 DYNLL1 EFEMP1 EHHADH EIF2B4 EIF2B5 EIF4A1 EIF5B EIF6 ELMO1 ELOB EMC3 EMC4 ENTREP2 ETF1 EVPL EXOC1 EXOSC10 F11 FABP5 FADS1 FASTKD4 FBL FECH FGD4 FOXRED1 FYCO1 GBP6 GDAP2 GGCX GLCE GLIPR2 GNB2 GNL3L GOLGA2 GPAM GPD1L GPM6A GPNMB GSR GSTT1 GTF2F1 GTF3C1 GTPBP1 H3-3A HACL1 HACL2 HARS1 HDAC4 HDGF HELLS HEXA HLA-DMA HNMT HNRNPH2 HSCB HSPG2 IARS2 ICAM3 INTS11 INTS14 INTS5 ITGA4 ITGAL KDM1A KDM4D KIF1B KIF1C KIFAP3 KIN KPNA2 KRT6A LACTB LAMA1 LAMP1 LAMP3 LAMTOR5 LGALS3 LIPE LIPT1 LMF1 LRCH4 LRRC59 LRRC8C LRRK2 LSM5 LSR LSS LTBP4 M6PR MAB21L4 MAP1B MAP7 MBOAT2 MCM4 MCMBP ME2 MED24 MFAP4 MGST3 MIA2 MPEG1 MRPL21 MRPL23 MRPL43 MRPS26 MT-ND5 MTCH2 MTFR1L MTHFS MTREX MYCBP MYL1 MYOF NAA15 NAMPT NAPSA NDUFB9 NELFB NFATC2 NID2 NIFK NOLC1 NOP56 NPC1 NPNT NUB1 NUP160 NUP210 NUP214 NUP98 NUTF2 NXF1 ORC3 OSBPL2 OXR1 PACS1 PACSIN3 PAPSS2 PAXBP1 PCBP2 PCDH7 PCNA PDK2 PDS5A PELP1 PEX14 PEX16 PFAS PGAP1 PGM1 PGP PGRMC2 PHC2 PHKG1 PI4K2A PIGU PITPNA PLA2G4A PLCB1 PML PMPCB PNKP POLDIP2 POLR3D PON2 PPFIA1 PPP1CB PPP1R10 PPP3R1 PPP4C PPT1 PREP PRKACA PRKCE PRPF38A PRPS2 PSAP PSMB2 PSMC4 PSMD7 PTCD3 PTGES2 PTPA PTPMT1 PVR QSOX2 RAB21 RAI1 RASAL3 RBBP4 RCOR1 REPS2 RHOC RILPL1 RIN2 RMDN1 ROS1 RPL30 RPS15 RPS17 RPS27 RRAGB RSBN1L S100A11 SACM1L SAFB SBF2 SCAMP1 SCRN3 SCYL1 SCYL2 SDHB SEC14L3 SERPINE2 SF3A2 SHARPIN SIN3A SLC25A10 SLC25A46 SLC30A1 SLC30A7 SLC35A2 SLC41A3 SLC47A2 SLC75A1 SNRPE SNX19 SNX30 SNX4 SOAT1 SPG21 SRRM1 STX6 SUPT16H SUPT5H SYK SYS1 SYT17 TAB1 TAOK2 TARS1 TBC1D5 TBCK TBXAS1 TCIRG1 TEX10 THG1L TINAG TMCC1 TMEM109 TMEM135 TMEM214 TMEM33 TMEM50B TOPAZ1 TP53BP2 TP53RK TPP1 TPP2 TRAPPC8 TRIM56 TRPC3 TSC1 TSEN34 TTC7A TTN TWF2 TXNL4A UAP1L1 UBE2D3 UBE3B UBE4B UFSP2 UQCR10 USP24 USP4 USP9X UTP20 VAMP7 VCPIP1 VDAC2 VDAC3 VPS25 VRK1 VTA1 WBP2 WDR47 XPO5 ZBTB20 ZBTB4 ZFYVE21
